Paper: PMC7438899
Source: Rummagene, which extracts columns of genes from supplementary tables. Genes are given as human symbols even where the study used another organism, and not in the table's order.

Column: fonc-10-01595.nxml--Unnamed_0
Caption: using RT-qPCR. The forward and reverse primer sequences used for qPCR are listed in **Table 1**  The primer sequences for PCRTIGITCD226PD-1CD155GAPDH
Genes (5): TIGIT CD226 CD33 NCAM1 CD34
